Paper: PMC5997642
Source: Rummagene, which extracts columns of genes from supplementary tables. Genes are given as human symbols even where the study used another organism, and not in the table's order.

Column: 41598_2018_Article_25583.nxml--Unnamed_0
Caption: research, we found that patients with POLE mutations had a significantly higher TMB (Table **3**)  The association of TMB levels and genomic alterationsLow (%)BRCA1FBXW7PIK3R1POLEPTENSTK11TSC2AKT1ARID1AATRBRAFBRCA2CTNNB1FAT1FGFR2HRASKRASNF1PIK3CATP53
Genes (20): STK11, ATR, PTEN, TP53, BRCA2, PIK3R1, POLE, BRAF, HRAS, FBXW7, FAT1, CTNNB1, ARID1A, PIK3CA, AKT1, FGFR2, TSC2, NF1, KRAS, BRCA1
